Gene lists read by software from the paper's tables and supplementary files (Rummagene). Names were converted to human gene symbols, whatever the organism studied; row order is not kept.

Genes (29): AP3S1, SREBF2, BCCIP, NEURL1, PHF5A, CTC1, MCM7, DLAT, PAQR9, CHAC1, ARAF, OR5H14, SELE, IRF3, PPP2R2B, DNAJC1, LILRB1, ERBB3, APAF1, PPP1R3B, ESRRA, IRS2, MED1, S100P, DPYS, KIF4B, CUBN, GSR, FGFR2
Column: pone.0200003.s006.txt--Unnamed_1609

Genes (29): OS9, TRIB1, YAF2, NDUFA13, OR52P1, P2RY2, BMAL2, SEC23A, ATP6V0A2, KCNJ10, PRKAR1B, RPGR, EIF4A3, ETV4, CD80, COX6B1, QRSL1, MAP3K6, IPO8, STK40, SLC17A5, DUSP21, NUAK1, RBSN, TLR3, TEX35, SLC25A6, PSMD10, DUSP10
Column: pone.0200003.s006.txt--Unnamed_1610

Genes (29): EHHADH, FOSL1, CARD14, NFKBIA, SHANK3, TANK, PBX2, CCDC88A, KLHDC8A, NDUFAF1, CHMP5, STAU1, MALT1, CD3E, EPHB3, STRN3, MDFI, S100A12, ISL1, LAMTOR1, CD96, SREBF1, UBE2J2, GUCY1B1, FOXA3, CLASP1, SGCG, DHCR7, CDC73
Column: pone.0200003.s006.txt--Unnamed_1611

Genes (29): TXNDC2, BLM, TMEM225, PKD2, PACSIN2, MMP2, BCL2L1, SYNCRIP, ADAMTS20, SLC11A2, TXN2, OR7C1, PFKM, GBF1, PPP1R7, GRK1, FCGR3B, DLX5, TAB1, GRPR, ESRRA, NPNT, CLK2, PEX13, RAC1, RARRES2, KCNT1, KITLG, NUP85
Column: pone.0200003.s006.txt--Unnamed_1612

Genes (29): FFAR2, FGFRL1, ARHGAP23, STARD7, GBP3, PAG1, RPL3, SRP68, CFAP46, SGK1, CYBA, HEYL, RPL34, PPP1R15B, ZYX, MEF2C, KL, TLR4, ALDH3A2, BSX, ESPL1, ACSL1, SSRP1, SLC25A52, SHISA6, GDF6, MIPEP, TTK, HMGB1
Column: pone.0200003.s006.txt--Unnamed_1613

Genes (29): DRD4, CIMAP3, ECSIT, KCNJ2, PTGR1, LTBR, OR10AC1, DOCK9, MAD1L1, ZSCAN5A, PSMD7, TIPE3, MCTS1, PARP10, PNRC2, SLC38A9, KCNN4, HIVEP3, PPP6R1, LAMP1, MYO18A, MARK2, PGAM1, TBC1D12, LHCGR, EZH1, NPTN, NLRP12, SEMA3A
Column: pone.0200003.s006.txt--Unnamed_1614

Genes (29): GDF5, RPS24, RFC5, CCL25, TLE6, HNRNPUL1, CLEC5A, WASF1, ERC2, RPS9, MARS2, EPAS1, SPON2, CYP1A1, RYR1, MRPL1, EBF2, S100A9, KRT15, EGLN1, FSHB, NFATC3, IFNLR1, C18orf32, MED6, CCDC8, CYP11B2, HTR6, NDUFS3
Column: pone.0200003.s006.txt--Unnamed_1615

Genes (29): HLA-F, DPP10, CA3, SRCIN1, PRKCB, ERN1, NPAS4, OR2T35, WDR24, STK31, ADCY7, ACVRL1, ECRG4, SBDS, SLCO2B1, SNAI2, RPL35A, PRKAR2B, IL1R1, OR4D1, NUDT12, LRRC47, POM121C, MTCL1, LRP4, KLF2, HDAC9, RCHY1, IKBKB
Column: pone.0200003.s006.txt--Unnamed_1616

Genes (29): CLEC1B, CHTF8, BTBD17, PPP3R1, BCL2L10, RAB8B, ATF3, PDGFB, FZD1, NAMPT, GRID2, MRPS22, TNFSF11, MAP3K14, CA2, SLA, OR1L6, ACTR6, CHCHD2, MAP3K13, CHRNB2, LIPC, ACAT1, RAB14, UQCRB, PTPN22, EIF2AK3, BBIP1, FAF1
Column: pone.0200003.s006.txt--Unnamed_1617

Genes (29): BMF, BCL11A, LMNA, PTK6, ZNF564, TMEM130, KCNJ9, BFAR, RRAGD, CYB5R3, ADORA2A, ADCY4, CDK4, HTT, TBL1X, KYNU, PTPN6, COL2A1, IBTK, CAMK2G, RPS26, HRH1, TLR6, CRP, SMOX, ZNG1E, VPS37B, EOMES, OR4K5
Column: pone.0200003.s006.txt--Unnamed_1618

Genes (29): PELI2, AK3, WASHC1, ALX1, MAGEA3, TUBB8, PGR, AK1, APBA1, PPP2R5D, FCAMR, UBE2L3, SOCS4, PTPA, GALE, IFI6, ALOX15, WRN, CD247, STAG1, FFAR4, STK39, ARF5, TH, MAP1A, IGLL5, PTGIR, SRF, GGA2
Column: pone.0200003.s006.txt--Unnamed_1619

Genes (27): OPN5, PDCL3, CCL3, MYO9B, ARHGAP12, IPO8, RNF139, TBXA2R, FZD10, ECHDC2, ANKK1, PRRX1, GPR65, UBE2K, ARAP3, UBB, AKAP17A, ACTRT1, VANGL1, CREG1, CEL, ESYT2, KCNE1, NUCKS1, HTR2A, OR10J4, CCL2
Column: pone.0200003.s006.txt--Unnamed_1620

Genes (27): HOXD10, RAMP3, ITGAL, IL12RB2, BMPR2, KLK3, RPL26, LRAT, ASPH, RLF, FKBP1B, FOXP1, ECT2, RARA, EEF1D, OR52R1, DZIP1, ITCH, KCNJ3, GNS, NPRL2, VDR, NR5A1, TNIK, TSPAN17, RAB11FIP3, BCKDHB
Column: pone.0200003.s006.txt--Unnamed_1621

Genes (28): GUCY2F, NOX1, CHMP5, IKBKG, GAS6, NDUFA6, ARHGAP26, UNC5CL, SPTBN2, NHERF1, CHCHD4, OR2T7, H1-5, COQ8A, TLR1, MRGPRF, CD63, UHRF2, TNFRSF1B, PDPR, PPP2R3A, DNMT1, NOTCH3, SRPRA, SYNM, KCNA3, SYNGR1, FGFR4
Column: pone.0200003.s006.txt--Unnamed_1622

Genes (28): CCP110, PPAT, OR10AG1, CSF3R, MOGAT1, BCAS3, PTPRZ1, SLC5A6, PEX13, SIRT1, NNAT, PDGFRB, ATMIN, CCDC88A, USP47, HSPA4L, PDGFD, DUSP15, TRIP11, RGR, GDE1, ILF3, RIC3, CALM1, BCL2L13, GOSR1, FGFR1, UQCRH
Column: pone.0200003.s006.txt--Unnamed_1623

Genes (28): OR7G3, EPO, SLC33A2, UGT1A10, ATP6V0A1, IGBP1, IFFO2, HSPH1, ATP5MG, NME8, WNT3A, ROR1, PIK3CD, KCNJ8, NFATC4, DDX60, PGM1, ZDHHC3, ERCC6, UBR3, MAX, MTF1, CMKLR1, MTNR1B, PRB3, ADRA1B, LRRTM3, CCL21
Column: pone.0200003.s006.txt--Unnamed_1624

Genes (27): PDE4D, EVC, POU4F1, NR1D1, ALK, PRSS3, OR6N1, INS, UQCR10, CCL4L2, DAPK3, CD40LG, PCNT, TFAP2B, BMAL1, RAC3, OR4F6, SLC31A2, PARK7, TPRA1, USP37, TSC1, HSP90AB1, ANKRD27, KLF12, ADCYAP1, TPO
Column: pone.0200003.s006.txt--Unnamed_1625

Genes (28): SPTBN5, PC, DEFB119, GLI1, FMO1, LRP2, SWAP70, RASL10A, KIDINS220, OR2F2, KCNA7, SLC23A1, TRIM28, INHBA, P2RX4, LCTL, PLAUR, PCDHA11, WNT10B, RACGAP1, WT1, PHKB, RIPOR2, H4C8, VDAC1, OR51F1, ENO4, GFRA1
Column: pone.0200003.s006.txt--Unnamed_1626

Genes (25): RPS24, SHC2, BECN1, BCL2, AGTR2, CALCA, GLMP, TMIGD2, CD2, STK4, SPX, CA12, CDC42, NFAM1, GDF2, SCAP, BCL6, GRPEL2, POLB, GJA1, ROCK2, CYP4F2, MAT2A, FOXP3, MAP4K3
Column: pone.0200003.s006.txt--Unnamed_1627

Genes (28): FLT1, MPP1, SCIMP, GBP1, SPHKAP, GPR22, SOD1, FGD6, HACD3, RRM1, TNFRSF10B, TRIM22, TRAF3IP2, CACNA1C, RPL36, KAT2B, POM121C, SLC7A13, ADSS1, NOL11, CREM, GFI1, BSCL2, PLEK2, RBM47, NPPB, CD14, PAFAH1B1
Column: pone.0200003.s006.txt--Unnamed_1628

Genes (28): MZB1, GPR17, PLCG1, GRM1, HOXA2, AMBRA1, NOD1, RAB8B, RRM2B, ENTR1, CCL3L1, H4C15, CYSLTR2, RPS6KB2, DHODH, JAK3, AAK1, TFAP2A, CNR1, ETFB, PGLYRP2, UBE2R2, PTPRC, PC, WNT3A, DNAH11, PPARGC1A, MUC1
Column: pone.0200003.s006.txt--Unnamed_1629

Genes (28): PIP5KL1, OR10X1, KCNK17, HCLS1, EIF2AK3, MAFA, MED15, EDEM2, USP30, OR4F16, ARFGAP2, POR, KCNRG, FXR1, PROM1, C3AR1, SLC44A1, TMOD2, CACNA1F, SCARB2, MOS, ABCG5, IL34, PTK2, C1QBP, BCHE, GCK, REM2
Column: pone.0200003.s006.txt--Unnamed_1630

Genes (28): OR56B2, LARP1B, AK1, HOXC8, AMACR, TNF, LETMD1, WASHC1, CREBL2, SIRT1, BMP6, THEMIS, GPR27, MAP3K1, BLOC1S1, DENND4C, USP17L8, FZD4, TRIM26, PAFAH1B2, ELK3, VAMP8, BLK, CDK11B, USP13, PRKCB, OR1M1, SLC29A2
Column: pone.0200003.s006.txt--Unnamed_1631

Genes (28): TTLL5, TAS2R3, DTD1, RGMB, CR1, GABARAPL2, HLA-DRB3, TNFRSF25, F3, STK25, PIK3CA, P2RX2, CTSD, CD38, TNFSF11, AZU1, GBA2, MARVELD3, PTPA, PRKD2, RAB23, ULBP3, PRKAA1, CEP126, NDFIP2, OR2M5, EGFR, OR4F3
Column: pone.0200003.s006.txt--Unnamed_1632

Genes (27): CDK5R1, KMT5A, TNK1, DUSP6, PTCH2, PGR, DLX5, TRPV4, GLO1, STEAP3, ANKRA2, PLBD1, HNRNPD, RAP1GAP2, AMPD3, RAMP3, SVIL, PRKD1, EPO, RAB13, MYDGF, RGPD5, PPM1L, GABRR1, GCGR, MRPL42, CTRB1
Column: pone.0200003.s006.txt--Unnamed_1633

Genes (27): ACSM6, HSD17B13, LUM, RAB11FIP4, MYO9B, BAMBI, PLA2G6, PLXNA1, HNF1B, ARHGAP25, EPGN, DRD2, SLC27A1, RAPGEF4, CALM2, VPS9D1, OR51F2, LRP1, ARL6, RUBCN, HBS1L, NTF3, RPS6KB1, HTR2A, MRPL39, NR5A1, PCP4
Column: pone.0200003.s006.txt--Unnamed_1634

Genes (26): KCNK16, CDC73, RELN, CRYAB, MAP3K13, SLC38A2, CFAP410, PSMD14, F10, ALX4, ARSB, GOSR1, FADS2, CHD6, LOXL4, SLC27A2, SOX17, RXRA, LPIN1, STX7, GNG8, WNT1, GIGYF2, ITGA3, CHML, MZT2B
Column: pone.0200003.s006.txt--Unnamed_1635

Genes (26): SCN7A, GRIN1, SLC6A3, ZNF746, DLL4, BMX, GFI1, F2RL1, ADCYAP1R1, SAMM50, MAML1, MSX1, POLR3G, GCSH, PLXNA2, ARHGEF3, ADAM15, MRPL36, PLCB2, OR1J4, RDX, GPR25, CD24, SPX, IL15RA, KRT77
Column: pone.0200003.s006.txt--Unnamed_1636

Genes (26): HNMT, LIG1, FGF2, GAL, ZNF385A, ARC, ADAMTS7, THRAP3, CDC42, EXOSC4, PLVAP, PPP3CB, PAXBP1, FBP2, IGF2, CD14, TAF1B, TBC1D10C, MAP6D1, FFAR1, ASPDH, TLR10, SLC30A3, THPO, DENND6A, ITPR1
Column: pone.0200003.s006.txt--Unnamed_1637

Genes (26): SIRT2, ZP3, SYK, GJA8, HEYL, MYLIP, C3AR1, KDM8, TFAP2B, ARHGAP30, SPHK1, ACVR1B, LTC4S, IRF7, CNGA1, FRMPD3, GLI1, CPXM2, NOX1, NAPRT, EXOC1, AFP, BCAM, P2RY2, FHIT, ANKRD27
Column: pone.0200003.s006.txt--Unnamed_1638

Genes (26): ACER1, LIFR, SRPK1, LUC7L2, GNA13, TTLL11, SIDT2, ADCY8, HCLS1, POLR2C, MRPL33, ANAPC16, TRHDE, LSM1, RPS3, MAP2K2, SYNJ2BP, RALGPS2, OR8G1, MRGPRX2, PHC3, ZDHHC3, FAH, STMN1, OR10V1, SMPD2
Column: pone.0200003.s006.txt--Unnamed_1639

Genes (25): GPR61, MYH6, TNFRSF12A, PCSK1N, RAB10, CARD9, SCARB2, HSPA1B, GNL1, NTSR1, SRSF10, PPID, TNF, ATXN10, MRPL12, SCARB1, PTPN20, GNPAT, SEC14L1, JUNB, NCK2, OR51A2, OR9G9, LRRC49, C5AR1
Column: pone.0200003.s006.txt--Unnamed_1640

Genes (26): HOXD9, IFNA21, EGLN1, PIH1D1, LPIN2, GRIN3B, POLG, WNT3A, GDF7, KMT2E, LHPP, HBS1L, ENTR1, PIGR, MKKS, TTLL7, CAMKV, AP2M1, SLC38A2, S1PR1, ANXA2R, CITED1, IL17REL, USP22, RAB44, ERBB4
Column: pone.0200003.s006.txt--Unnamed_1641

Genes (25): TUBA1B, EDEM2, CERS6, PSRC1, JUP, MYORG, EFNA5, GRHL3, SERINC5, FBXO4, PFKP, SKIL, HEPACAM2, ARID3A, FOXL2, DNAH10, DGKI, PGD, CLU, CREBL2, OR51B6, PLXNA1, OR2M3, UBC, GABARAPL2
Column: pone.0200003.s006.txt--Unnamed_1642

Genes (26): TOLLIP, LHX4, KRTAP22-1, WNT10B, CEBPE, HS6ST1, RFC5, SIRT1, HTR2A, SH3BGRL3, PSME2, TMEM64, ANKRD54, SUMO2, PDPK1, CSF3, NOS1, RGPD5, CTBP1, SMAD5, DHPS, AGAP3, SV2A, ITGB6, LMOD2, RALGPS1
Column: pone.0200003.s006.txt--Unnamed_1643

Genes (26): TAS2R45, GALNS, SLC26A3, ELK1, CDC16, CXCL12, SAXO1, LAX1, NELFCD, EDN1, FNIP1, VAMP8, MTA1, ADSS1, LIMK1, NCOR1, TNFRSF10D, MST1R, C2CD5, RASD2, POT1, KCNH1, C1QTNF2, ANLN, PLXNA2, TRIB2
Column: pone.0200003.s006.txt--Unnamed_1644

Genes (25): AGO1, NELFE, HDAC9, CRABP2, UEVLD, NUDT1, RPS6KB2, REL, HSPA2, HSP90B1, KRT7, INSIG2, SCNN1B, RASL11A, GNPTAB, HMGB1, SLIT2, RAMP3, RAB7A, SAV1, NOTCH2, ZRANB3, PHB1, NPFF, NPY1R
Column: pone.0200003.s006.txt--Unnamed_1645

Genes (24): SERPINE2, P2RY8, SREBF2, PPP1R37, YBX1, HOXB1, PML, BIN1, SLC2A8, LZTS1, GSTM1, DDC, BRIP1, CD55, BTK, EN1, PTCH1, HFM1, HDAC4, CBS, IGF2, MAEA, LPIN3, DRD2
Column: pone.0200003.s006.txt--Unnamed_1646

Genes (26): ADCY8, CDC42EP4, OR8B2, YBX3, OR6X1, CMKLR1, ANKRD2, IRAK2, L2HGDH, PSMC5, SIPA1L1, OR1S1, KIF15, ABHD6, ANAPC4, ZP3, ACIN1, STAT6, SHH, TEK, LTC4S, TYW1B, IL6, CANX, TNFRSF25, SYT4
Column: pone.0200003.s006.txt--Unnamed_1647

Genes (26): ACSF3, LURAP1, GDI1, ZNF593, CRY1, ADAM2, GPR83, SHC1, TRIP10, PDCD2, MYOT, PNLIPRP2, CAPZA2, ADD2, HSP90AB1, VIPR2, RABL2B, ATP6V0A4, IGFBP2, EDAR, NDUFS1, NECAB3, GATA4, TNF, PAF1, RAB34
Column: pone.0200003.s006.txt--Unnamed_1648

Genes (26): HYAL2, SYK, IKBKB, EIF2AK3, IFNW1, RIPK1, SAMM50, GJA1, P2RX4, NFATC4, MCIDAS, WAS, GNMT, CEACAM4, BMP8B, EGFR, ADGRE2, TBC1D13, KRTAP10-4, STAT1, FGF12, GABPB2, TUBB, OTC, AZU1, GALNS
Column: pone.0200003.s006.txt--Unnamed_1649

Genes (26): ARHGAP1, BECN1, WHAMM, ACSM6, LAMTOR3, SLC9C1, PARP1, CACNA2D1, RPS3, PRKD1, SLC16A5, ASIC5, ACSF3, SLC7A7, LCORL, LDLRAP1, RAD18, GMPR, PPT1, PTPRE, PTPRC, PAX5, NUPR1, AK3, BACH1, ACSM4
Column: pone.0200003.s006.txt--Unnamed_1650

Genes (23): IQGAP3, RAB25, CHRNA9, AP3B1, RPL13A, NECTIN1, AGRN, GCK, SLC18A1, ITPKB, UQCRB, TIMP2, NASP, BCKDK, OXT, ZNF189, RABGAP1L, CEBPB, IKZF3, HGD, SPAG9, ACTN2, RALGAPA2
Column: pone.0200003.s006.txt--Unnamed_1651

Genes (24): CDH2, VSTM1, CTR9, NOS1, TRIM5, ADGRL4, TRIM32, TRIM68, MAP4K1, EEA1, GDF5, OR2G2, CDC37, NFIB, GAMT, BIRC5, TARBP2, LRSAM1, CDKN1B, RBM22, DHX32, ARRDC4, ST18, SLC35H1
Column: pone.0200003.s006.txt--Unnamed_1652

Genes (24): MAPK8, PVALB, LAMP3, ELP1, OPA1, DHDDS, GRM5, PPP3R1, HELZ, SOX18, TLR4, IFNA10, PUDP, CCR2, ARID3B, DACT1, SERINC5, GALNT3, SFT2D1, CDK5RAP2, NUP93, RPL11, CEP70, TIPE3
Column: pone.0200003.s006.txt--Unnamed_1653

Genes (24): NDFIP2, HLCS, SRP9, TNKS, KCNA5, LRRC4, STK40, PTK2B, SEMA4G, RHOQ, F2RL1, RAB3C, CLDN7, TMSB4Y, TRIM31, LPIN2, NDUFB5, SERPINC1, PFKP, TMEM107, RIPK1, TUBA3D, LDLRAP1, HIVEP1
Column: pone.0200003.s006.txt--Unnamed_1654

Genes (24): KCNV2, BRD7, FAH, TRAF7, RAMP2, GPR65, HLCS, CTSW, PDPK1, SENP1, CEP112, MAP1LC3B, TEK, HEXB, MCM5, PROK1, MTA2, OR5D16, ACTR3B, PRKCG, GABARAP, SLC25A2, PAWR, HNMT
Column: pone.0200003.s006.txt--Unnamed_1655

Genes (24): ATP5MGL, GAL3ST3, UGT1A6, FIS1, PRKN, KLHL6, PCDHB4, LEFTY2, RGS4, PRPF6, KAT5, LIMK1, TMEM39A, PIK3R3, LRRK2, MYH6, BMPR1B, OR9Q1, C2CD5, PLCB4, PLEKHG6, CLU, UBE2V1, ARL1
Column: pone.0200003.s006.txt--Unnamed_1656

Genes (24): FGR, PKP2, NLK, UMOD, CHD2, RHOD, BPTF, RTRAF, GBP1, GIP, OR10A2, NDUFC2-KCTD14, HMGCS1, PIGQ, GLRA1, P4HB, FOXN1, SRGAP2C, TRHR, FGF4, LIPC, RABL2B, RAPGEF3, ACER1
Column: pone.0200003.s006.txt--Unnamed_1657

Genes (22): MX2, ALOX15B, ARHGEF26, ADGRG5, IL18, AIPL1, GDF9, RAB7A, XDH, MYOD1, LRRN1, GSS, FOXF2, TRPM5, SH3YL1, RARG, PCARE, DLG1, PTPN3, RNF41, PTCH1, S1PR4
Column: pone.0200003.s006.txt--Unnamed_1658

Genes (23): GNPTAB, KIF3C, ABCG1, EPOR, WRN, NGEF, WNT2, RAP1GAP, CNOT12, FHIT, LPL, ELOC, ALOX5AP, ALMS1, CHD7, ERF, PML, PSMD4, PRRT2, PIK3CB, MAP3K2, PUS7, PLK3
Column: pone.0200003.s006.txt--Unnamed_1659

Genes (23): DNMT3A, GEM, NR2E3, PRKD2, LPXN, DLX5, ESRRA, AP4S1, AP2S1, STARD9, TOP2A, SLC27A2, OR4K3, MAMSTR, TTC7B, PLCB2, NIBAN1, DNAJC7, SLC44A4, CD81, MAP3K7, IL12A, DNM1
Column: pone.0200003.s006.txt--Unnamed_1660

Genes (23): OR1D5, KLRD1, ZSWIM9, AKAP9, KRTAP10-9, BMP8A, PPBP, RGS9, HMG20B, ENO1, DHX58, CXCR3, HES3, FGR, GUCY1B1, ATP5IF1, PTPRC, PDGFRB, POMZP3, HK1, WWOX, GCSH, OMD
Column: pone.0200003.s006.txt--Unnamed_1661

Genes (22): KLF7, PAFAH1B1, GSS, JPH4, PPP1R9B, RBM22, SPTSSA, OR4S1, ECPAS, CDC73, ZYX, CR1, TLR7, RXRB, NIPBL, KNCN, MLLT1, COPG1, P2RX1, IFIT2, MAP2K7, CLCN6
Column: pone.0200003.s006.txt--Unnamed_1662

Genes (22): CTSS, ASPN, PAX4, PLCH2, MYH6, HPGD, CROCC, HLCS, TUT4, PLA2G6, LATS1, KCNJ8, MEIS3, STK26, DHX36, FGF13, NDE1, CCL4L2, ZNF750, TNFRSF12A, KRTAP2-1, SEMA4D
Column: pone.0200003.s006.txt--Unnamed_1663

Genes (23): SRP9, PAK4, OR2V2, THOC1, MEN1, BCR, MEFV, LYZ, PKN2, PLCZ1, CASP3, FZD5, MRTO4, IFNGR1, PANK2, DAB2IP, MAPK1, AVPI1, DHRS3, NOS3, DNAH6, IRS1, TRAM1
Column: pone.0200003.s006.txt--Unnamed_1664

Genes (23): PPP1R18, BTRC, OR5M1, DAB1, ACTA2, DGKI, GLRX3, AGXT2, IL1A, MYO18A, AARS1, GDF2, OR8D1, COL8A2, NMRAL1, HDAC3, SVIP, CCR1, NFAT5, BARX2, GABARAP, CASK, PLD2
Column: pone.0200003.s006.txt--Unnamed_1665

Genes (23): NPHP3, NDST1, TBP, DDX3X, RFX4, CARD14, AMACR, GRHL2, HM13, HNF4A, BCKDK, PTPRZ1, ATOH1, CTSL, LY6D, UQCC1, SMCHD1, TCF7L2, AKT2, HDAC3, CX3CL1, GDF3, SLC9A3
Column: pone.0200003.s006.txt--Unnamed_1666

Genes (23): ZNF281, VAPA, OSBPL5, ACTC1, KIF20B, CPEB1, GAD1, OR2T33, DNAJA3, NME5, CYP2D7, SF3B4, CDX4, CD27, EGF, ROR1, DPYSL2, TRPC3, DDIT4, GRIN2C, CDK7, GNAI3, UGT1A3
Column: pone.0200003.s006.txt--Unnamed_1667

Genes (23): GRIN2A, XCL1, PIK3CA, NDUFB4, ADGRG1, KRT27, ATF2, FGFR2, RABGGTA, CILK1, ALOX12B, FIGLA, PRKN, APLN, OR9Q2, F3, APRT, PLBD1, IL21R, PARK7, FOXM1, PRKCI, SLAMF1
Column: pone.0200003.s006.txt--Unnamed_1668

Genes (23): CRX, IMPG1, DISC1, KMT2A, BCHE, LEO1, CNGA3, NTSR1, E2F7, RELN, SLC9A1, UGT1A7, GNAS, NSMAF, KIF26A, CREB3, DACT3, TP73, ESRRA, ANGPT2, RAF1, USP24, SOCS1
Column: pone.0200003.s006.txt--Unnamed_1669

Genes (22): PKP3, P4HTM, ITPR3, CCR10, MYSM1, PROZ, ANAPC5, INHA, IL6ST, CAMTA1, DUSP2, RGS9BP, PDK2, CAMK2D, BCR, NFKB2, PSMB9, IFFO1, PREX2, GAL3ST3, CCR7, HSPA1L
Column: pone.0200003.s006.txt--Unnamed_1670

Genes (22): HAVCR2, BSN, GAD2, IFNL1, CCN2, NDUFB8, ATP6V0D2, PPP1R13L, TSSK4, PSMC3, WNK3, DYNLRB2, DEFB129, STK3, RNF207, FHIP1B, SLC38A9, SFN, CDK5RAP3, OR10AD1, RRBP1, USP9X
Column: pone.0200003.s006.txt--Unnamed_1671

Genes (23): AIRE, COX15, CAPG, PTCHD4, SLC26A6, MOCOS, MAP2K5, RPS6KA5, NMB, DHX36, SMARCA4, NPTX2, CSPG4, PIK3R2, ATG14, TYMS, TBX5, CYP2E1, APAF1, CCDC50, RAB12, PDX1, SLC44A1
Column: pone.0200003.s006.txt--Unnamed_1672

Genes (23): NUMA1, PRKAA1, HOMER1, RERE, HDAC5, CYP1A2, RRAS, MOB2, ERRFI1, RHOD, PDCD5, ZBED4, ZC3H12A, CD79A, DISP3, KRT17, LILRB1, STC2, CCR6, ENOPH1, KIF5B, RPL4, TNFRSF1B
Column: pone.0200003.s006.txt--Unnamed_1673

Genes (22): PHF12, SERPINF2, MAPK1, EVL, POLA2, DUSP15, ABCG1, GNA11, NUBP2, ANK3, RGN, COMT, CORO1C, HCN1, PCK2, CBFB, TOB1, GDF9, ACP5, LARS1, JAK2, SAMHD1
Column: pone.0200003.s006.txt--Unnamed_1674

Genes (22): DLG1, BMPR2, UPF3A, NDUFA13, LCOR, CHKB, ZNF830, FCSK, UBE2K, PLAAT3, CHCHD10, PXN, DNAH14, TNFSF13B, MAPK7, PLEKHB1, MAPK3, SETD2, PSMD5, ACSL1, ARL2BP, IL3
Column: pone.0200003.s006.txt--Unnamed_1675

Genes (22): ACTA1, WNT10A, CACNA1D, PDE4D, RB1, PAQR6, MAP3K7CL, IL2, G6PC3, TBC1D16, RICTOR, PAK1, IL20, YY2, MSRB1, TOP2A, LDHA, PTPRJ, KIF13B, LHX2, COQ9, TSPAN33
Column: pone.0200003.s006.txt--Unnamed_1676

Genes (22): BCL2L1, ODAD3, SIAH2, ATF7IP, NSUN4, DYNAP, SEPHS2, SFPQ, PLA2G4E, BPIFA2, TLR9, P2RY14, SLC9A1, FLOT1, PLPP1, CFAP36, RTCA, NUP43, HECW1, RAB3GAP1, ZNF175, STAM
Column: pone.0200003.s006.txt--Unnamed_1677

Genes (21): GBA3, BATF2, LARS1, FBXO32, PDIA4, APOA5, PDK3, OR52K2, RDH10, TNFSF14, CALY, AXL, GADD45A, TIPRL, SIX4, KL, SGCE, WAC, FOXD3, TLR6, DYNLRB1
Column: pone.0200003.s006.txt--Unnamed_1678

Genes (20): OR1L1, TMED4, RET, HOXB4, MYF6, STRN, BLK, OR6A2, DNMT3A, GPD1, STOM, RHOBTB1, NPR3, CHKB, CCND1, SEMA4C, DOCK2, PPP4C, RNF8, KPNB1
Column: pone.0200003.s006.txt--Unnamed_1679

Genes (21): NLRC4, CACNA1H, ARG1, OR5AN1, HES1, DPM3, IFNG, GSN, SRPRB, FEZF2, CTNNB1, SIX6, XCL2, MUL1, TAGAP, SLC6A13, KAT6A, UBA52, EML2, APOB, NDN
Column: pone.0200003.s006.txt--Unnamed_1680

Genes (21): COPG1, RPS21, ADAR, MET, CFHR1, CREB1, MYO3B, GTPBP2, FOXO3, STYK1, AQP1, SSTR2, SPHK2, CNR2, OR10G2, CCDC61, PCNA, GHRL, TOM1L1, APOE, RPS6KB2
Column: pone.0200003.s006.txt--Unnamed_1681

Genes (21): IFNA1, NRP2, MTOR, RNF40, CDKN2B, GRIN2C, LAMTOR2, S100B, GPLD1, NPEPPS, ATAD2B, GATA5, NELL2, LMNA, GDF6, NFS1, TRAM1, IL12A, FER, BTK, TUBA4B
Column: pone.0200003.s006.txt--Unnamed_1682

Genes (21): INSR, GATA6, ADSS1, PPP2R5A, TIMM44, RAB34, EPCAM, IFIT1B, PSMD8, CXCR3, NTAN1, PLA2G2E, RTTN, ATP1B3, TMEM39B, IL10, GTPBP2, CAP2, GPRC6A, ATG5, DMRT1
Column: pone.0200003.s006.txt--Unnamed_1683

Genes (21): SMS, RAB5C, SIT1, SPG7, TSPAN15, G6PD, AGO4, MME, GTF2A2, SNIP1, ZNF496, HM13, CRBN, PSEN1, GAB1, RABGGTB, OR4N4, SGCB, COXFA4, GALR2, SPTBN4
Column: pone.0200003.s006.txt--Unnamed_1684

Genes (21): LRP8, CSNK2A1, ARSJ, ARL4A, KRT3, APBB1, CSNK1A1, IL36A, TYR, HMOX1, TNFRSF1A, SH3GL2, NDUFB7, RAP2A, HEY2, TRAT1, BMX, HAX1, OR6A2, ARHGEF12, IKBKB
Column: pone.0200003.s006.txt--Unnamed_1685

Genes (21): NME9, USP33, HOXB9, ADK, SRF, GPR37, TNK1, ERN1, CCNE1, OR52K2, VCP, PICALM, GHRH, IL23A, STAT6, NFATC4, PITPNM1, TBC1D1, OR4C45, CNTF, ACSBG2
Column: pone.0200003.s006.txt--Unnamed_1686

Genes (21): TYMP, NCK2, IP6K2, SPTA1, TCIRG1, RAPGEFL1, CHEK1, KRTAP9-8, PCIF1, HMGA2, CLASP2, DDX51, CRYBA1, EMP2, ATP6V0A4, UBD, RNF168, SYTL2, MPL, PRKCI, PTK2B
Column: pone.0200003.s006.txt--Unnamed_1687

Genes (20): C2CD3, DCPH1, ADCY8, ZNF280C, DYNC2I2, MESP1, OR5AN1, KMT2E, SDF2L1, GSN, METTL3, DNMT1, UBAC2, ZMYM6, NME6, CTSL, C8orf44-SGK3, THTPA, LIN28A, OPA1
Column: pone.0200003.s006.txt--Unnamed_1688

Genes (21): GRIN2C, NSMF, GNAS, RNF14, LILRA1, DEFB105A, SRPK1, SMO, NRIP1, GMPR, AGAP5, SLC2A4, B4GALNT1, USF1, RAB12, ABHD12, CHRNA10, UBQLN2, FOXD2, DAPK3, TNS2
Column: pone.0200003.s006.txt--Unnamed_1689

Genes (21): CCL2, SMAD5, RPH3A, OR10G2, RERE, SMPDL3A, TTLL1, GPT, ILF3, PITX1, OPN3, COPS5, KRTAP1-1, TDO2, AKTIP, BMPER, BANK1, PPP2R3A, KCNE3, STAR, DCPS
Column: pone.0200003.s006.txt--Unnamed_1690

Genes (21): METTL17, PIGG, FOLR1, PAFAH2, PIK3R2, EPX, IKBKG, ATP6V0A4, HTR3D, PRKN, PAX6, IL17RC, ACSL4, FHIP1B, WFS1, ATAD1, USP9X, FOSB, CFAP221, IL2, NCOR1
Column: pone.0200003.s006.txt--Unnamed_1691

Genes (21): NKD2, ALDH1A3, STAM, P2RX3, NTRK1, PCSK9, APOE, TNFRSF1A, TNS2, LMO4, TRIM35, SAP130, PRKACA, PDGFB, ADRA2C, CAMKV, CEP20, TNFRSF4, HAVCR2, PGLYRP4, ME1
Column: pone.0200003.s006.txt--Unnamed_1692

Genes (20): CRP, CSF1R, JAK3, IRS1, PGAM1, B9D1, HSF1, ADCY9, PPARGC1A, CIDEB, CCNQ, TUBA1B, MYH2, OR4N4, ADAM9, IKBKB, ITPA, IL9, PYCR2, POLA2
Column: pone.0200003.s006.txt--Unnamed_1693

Genes (21): CRH, TBC1D16, CHURC1, HLA-DRB5, NFKBIA, CDC34, GPR173, CRIPTO, PTH2R, SPEF2, GLIPR2, PLD4, RAPGEF2, YWHAG, PFKM, DLG1, ASPDH, DBI, CD38, GNAO1, DCAF1
Column: pone.0200003.s006.txt--Unnamed_1694

Genes (20): CAMK1, VWC2L, AZIN1, ARNT, BMPR1B, EBP, UCP3, TLR8, TMEM150A, NDUFA13, NCOA1, ABI2, SIRT2, GTPBP1, AGO3, RASD2, GGT7, AK1, SFTPD, TRIM26
Column: pone.0200003.s006.txt--Unnamed_1695

Genes (21): FNIP2, PDCL, ATP8B1, NUP107, OR4C45, ZMIZ1, MAPKAPK3, STXBP4, PPARD, CXCL10, IL17B, DNAH9, MRRF, ERCC3, MAPT, GSTM1, IRAK4, OR1L1, OPRM1, DHTKD1, PNLIP
Column: pone.0200003.s006.txt--Unnamed_1696

Genes (21): FUOM, SCN2A, SWAP70, KLF4, MDN1, DMPK, PRKCD, SYNGAP1, HMOX1, KCNK2, MAP3K14, EDA2R, RHOXF1, SUN5, TTBK2, SPRY2, GGTLC3, IRAK2, CD8A, WBP11, ACAA1
Column: pone.0200003.s006.txt--Unnamed_1697

Genes (21): GAB3, RASSF5, DIAPH1, PSMB7, SULT4A1, SGCD, BAK1, RSAD2, IL17F, RRM2, HSPA1B, WNT6, RREB1, CUL7, TEK, TEKT1, CARD11, CACNB3, ARAF, FMO2, GADD45G
Column: pone.0200003.s006.txt--Unnamed_1698

Genes (21): PHOX2B, LAMTOR3, RNPEP, INPP5K, FCER1A, CEBPB, LIMK1, PPP1R9A, POLR2D, GALR2, GBF1, LMO2, CPT2, FANCL, CCNT1, HCN2, GOPC, ZDHHC18, UQCRH, TET2, ROCK2
Column: pone.0200003.s006.txt--Unnamed_1699

Genes (21): TAPT1, PXYLP1, DEFA6, NOS3, KLK6, OR4F21, PIK3CD, FCER1G, SLC75A1, HOXC11, PDE5A, MCM10, CACNA2D4, BMP8B, GNAI2, BBOX1, AKT2, DBT, PEX5, NDRG2, CDKN1C
Column: pone.0200003.s006.txt--Unnamed_1700

Genes (21): MAP2K2, NDUFA6, PRKAA1, CMPK1, OR4A5, CTSV, ICAM3, NLGN4X, CCL1, RUNX2, OXA1L, TNC, REL, EBF4, RPS27L, HMGB2, KTI12, PRNP, CD47, HLA-DRB3, AMDHD1
Column: pone.0200003.s006.txt--Unnamed_1701

Genes (21): MPO, SAR1B, TTLL3, TBR1, FOXN4, RORA, DCT, OR1J1, BIRC2, AGTR2, COLEC10, SPMIP4, SLC25A12, MICB, KCNH2, DLGAP5, MLH3, ARAP1, ATP13A2, UBE2D2, FZD4
Column: pone.0200003.s006.txt--Unnamed_1702

Genes (21): S100A12, ATP6V1A, FHL2, ATP1A3, C5AR2, FLT3LG, TPM2, RPS27A, DBT, PDGFA, COLEC12, NOX1, KRTAP10-10, AVPR1A, EXO1, APOA5, DHTKD1, ITGB1BP1, SIRT2, ESM1, FLCN
Column: pone.0200003.s006.txt--Unnamed_1703

Genes (21): MAPK15, RNF138, GFI1, PKD1L1, ATP2A2, FERMT3, CDH23, PLAGL2, BMP1, TNFRSF8, UBE3A, SLC25A18, RRM1, RPL31, VAMP2, CCDC62, GRIN3A, ENO4, BPNT2, STRADA, SEMA7A
Column: pone.0200003.s006.txt--Unnamed_1704

Genes (21): TNPO1, PPEF2, DNAJC2, JAK3, UTRN, PAK3, DRD2, IRF7, PGM1, CCL25, GBX1, AHCYL1, CPT2, STXBP1, MAP4K3, SEMA6A, TP53I3, SIX4, RBM8A, TGFBR3, NOD2
Column: pone.0200003.s006.txt--Unnamed_1705

Genes (21): FGF2, DCTN3, APOA2, TXN2, AMDHD1, TRAF4, JAK1, ATF6B, VIPR1, AAK1, DNAJB11, SH3GLB1, UVRAG, CILK1, ATP6V0C, CXCL9, KCNMA1, TET2, ATP1B4, FAM20A, TAOK3
Column: pone.0200003.s006.txt--Unnamed_1706

Genes (21): ACAA1, VAPB, NME9, DMD, HCLS1, EXPH5, ALDOA, MC1R, MVB12A, KIF7, MYO5A, PYDC2, HBB, CHN2, LYL1, OR2T34, BTBD8, GSTM3, IL31RA, AP3B2, GABPA
Column: pone.0200003.s006.txt--Unnamed_1707

Genes (19): TAB1, ZBTB17, PDE4DIP, SPTA1, BACE1, BTBD9, PMVK, IFNA14, H2BC1, CDK11B, NAXD, MGMT, DUSP2, LGALS1, RPL9, HLA-DRA, CNTN2, PEX26, ZNF157
Column: pone.0200003.s006.txt--Unnamed_1708

Genes (21): SMARCB1, ZMYND11, OR51G2, RALB, PIDD1, PRKD2, BDKRB1, RAB7B, RAB35, ACTRT3, CASP8AP2, ANXA2, NFKB2, CFAP43, TSSK4, USP15, ICMT, CDC5L, OR6C3, PFAS, NEFM
Column: pone.0200003.s006.txt--Unnamed_1709

Genes (21): IHH, FXN, ZP3, FBXO22, MDH2, PIP5KL1, PLD4, CLEC4E, OR4C15, ARHGEF2, CASK, SDF4, NDUFAF7, BAMBI, CEBPZ, FCRL5, EIF2B5, PKIG, BCR, MLPH, CSPG5
Column: pone.0200003.s006.txt--Unnamed_1710

Genes (21): PCCB, COL15A1, ITPR1, SHMT2, OSBPL8, SREBF1, DNAH2, PDE6C, CALM3, NCOA4, ZFP36, THTPA, CSF2, PAFAH1B1, RHOU, BAX, SEC13, HDAC5, SBNO2, SCOC, KPNA6
Column: pone.0200003.s006.txt--Unnamed_1711

Genes (20): OR1J1, SNCA, ROCK1, PHB2, FZD9, FKBP4, EPHA8, STAG2, PSME3, UGT2B15, PLPP1, LONP1, FKBP8, SMPDL3A, QTRT2, ISL1, SCN10A, FMR1, UFD1, ANXA5
Column: pone.0200003.s006.txt--Unnamed_1712

Genes (20): AMBP, LY9, OR4A5, RGCC, PCSK9, ZNHIT1, PRKRA, KCNAB3, GALK1, CHMP7, LAMP3, ALCAM, OVOL2, ARHGAP24, RGMB, SHARPIN, NRG1, CHKB, FZD7, SLC22A5
Column: pone.0200003.s006.txt--Unnamed_1713

Genes (20): ZSCAN21, MRPL55, FIBP, OR5K1, PSMB5, TINAG, RIPK1, EDN3, NAPG, ASNS, CCL26, CCDC78, GPT, VPS4A, RAC2, CSNK1D, OLR1, RNF144B, TBX19, NSD2
Column: pone.0200003.s006.txt--Unnamed_1714

Genes (20): DHX8, CCL3, PRPSAP2, RHOC, VIP, SMYD3, ADAMTS16, ADCY7, RHOG, XRCC6, YWHAB, MVD, GPBP1L1, BMPR1A, PXDNL, ADGRA3, ARIH2, SCRG1, NEBL, ATG16L2
Column: pone.0200003.s006.txt--Unnamed_1715

Genes (19): PNP, AGER, NPR1, ACTR3C, PLCB1, PRCD, ENOPH1, ERAL1, SKIC8, OPRK1, TCIRG1, CD48, PTGDR, ID1, SORL1, KLHDC3, HCAR2, ITPA, SH3YL1
Column: pone.0200003.s006.txt--Unnamed_1716

Genes (20): CHD1, DNAJC3, OR10A5, BCL2L1, NDUFS5, PLK1, RASGEF1B, FUBP3, RABGAP1, PLAAT3, PSEN1, VIPR1, EGFLAM, STX17, CHD5, PLAC8, CCDC39, RMP64, BRSK2, PDGFD
Column: pone.0200003.s006.txt--Unnamed_1717

Genes (20): HMGCR, KPNA2, GAS2, OGT, RAX, S100A8, RALB, CD36, SPTB, HACD1, RET, ATF4, RPS13, CDK5, CEP290, PPP4C, TCTN2, PDCD2, OR13G1, PTTG1
Column: pone.0200003.s006.txt--Unnamed_1718

Genes (20): COQ9, RAB31, NOS2, KLHL21, DRD2, MTOR, ENDOG, ATAD3C, ARRB1, SYK, GRM6, ABHD12, CFAP54, VEGFC, COX7B, TNFRSF18, KAT6A, ARL6, NLRP2, ACVR2A
Column: pone.0200003.s006.txt--Unnamed_1719

Genes (19): CBFB, VPREB3, PLOD1, ETS1, AVPR2, SNTA1, CRADD, ACTB, PLA2G1B, PLA2G2E, GPLD1, MRPS14, CRHR1, ANTXR1, RNASEL, IFNAR1, SAG, LONP2, CPT1A
Column: pone.0200003.s006.txt--Unnamed_1720

Genes (19): NDUFA12, SLC15A1, DENND5A, DTYMK, ACSS2, ISX, LIF, LDB3, DNASE2, GPD1, KRTAP4-1, AIRE, DHFR, RUNX1, PIN1, MYO9A, TARS1, OR4F21, IL16
Column: pone.0200003.s006.txt--Unnamed_1721

Genes (19): NKX3-1, ALOX15, AGPS, GDPGP1, RAC3, IFT81, SPEF1, ADRB2, SOX15, RUSC2, PIM2, PIBF1, CLCN7, PIGR, SGSH, OR51G2, NOTCH1, NT5C3A, DDX1
Column: pone.0200003.s006.txt--Unnamed_1722

Genes (20): OR2T34, RANBP3, CRMP1, GLRA3, SLC1A3, CD79B, ZBP1, CPEB3, PIWIL1, MAPKAPK2, RCC2, ABRA, CCKAR, ONECUT2, CYP2A13, COXFA4, CSRNP3, PNPT1, SNX2, PAK4
Column: pone.0200003.s006.txt--Unnamed_1723

Genes (20): PYCR1, DHX9, RSPO3, MT3, VAV3, MMP9, GREM2, GIPC1, UBA52, PLCG2, RPS10, PHOX2A, OR5K1, EGLN1, STX5, KCNH8, OXSR1, WNT10B, ROR1, HNRNPM
Column: pone.0200003.s006.txt--Unnamed_1724

Genes (20): ABCA12, KCNH2, MAPK8IP2, PLCB1, EYA1, CYFIP1, AQP1, RPE65, ALOX5, CYP1A2, RPL30, IP6K2, ZC3H8, PAX8, FYN, DAXX, S100A13, TAF8, PPP1R13B, SERP1
Column: pone.0200003.s006.txt--Unnamed_1725

Genes (19): FZD9, ITGA5, ID2, MAPK3, TTYH1, RASA4, PSMF1, ATP1A1, MMAB, COQ3, STAT3, PIM1, BMF, GRB7, CTSB, ELP1, USP4, IPO5, TCF7L1
Column: pone.0200003.s006.txt--Unnamed_1726

Genes (20): SOX8, DAPK3, IFI27, LDHA, HLA-DQA2, CD4, SLC25A5, MACROH2A1, ATP13A3, BCKDK, AGTPBP1, MAFF, NUDT9, COMT, CHM, CCL11, RANGRF, CDS1, MC1R, EAF2
Column: pone.0200003.s006.txt--Unnamed_1727

Genes (20): MRPL44, PTCH1, SSC5D, DNAJB1, GAD2, TUBGCP2, MBTPS2, TICAM2, SRGAP2C, MYO5A, HTR5A, KLF13, OR13G1, PSMD13, TREM1, SIAH1, GPAM, MED16, HTR2B, KCNG4
Column: pone.0200003.s006.txt--Unnamed_1728

Genes (20): PDS5B, GREM2, MOCOS, CLN6, LMOD1, CSNK1A1, FPR1, ARTN, CDC34, CAV1, CLOCK, UGT2B17, A4GALT, CCN1, DKC1, LSM4, FOXI2, CTNNA1, GLRX2, KLB
Column: pone.0200003.s006.txt--Unnamed_1729

Genes (20): STK16, KCNG3, SOS1, IST1, CTNNB1, OR10A5, PSMD3, RGS20, PRKAA1, ESCO2, OR6C3, OARD1, PGAM2, CHKA, MBOAT7, RNF31, FOXC1, DDX41, CRTC2, TRIM15
Column: pone.0200003.s006.txt--Unnamed_1730

Genes (20): SPAG4, UPF1, IL3RA, UBE2L6, HIF1AN, C1S, CDK1, MAP2K1, ATP2A1, AURKAIP1, SYNJ1, HAUS4, FCSK, HNF4G, MTHFD1, TBK1, PRDX5, BMPR1A, PRKACB, PPIB
Column: pone.0200003.s006.txt--Unnamed_1731

Genes (20): DTL, NME8, OR4C15, PLAGL2, ADM, PCK1, GAN, SETMAR, ACTB, PROP1, OR1J4, RBCK1, ADRM1, KRAS, NCR2, GRIN2A, DUOX2, IMP3, KMT2A, RILPL1
Column: pone.0200003.s006.txt--Unnamed_1732

Genes (19): AP3B1, BFSP2, PHF2, MED25, NCEH1, IGF1, CLCN1, PDPN, PAX8, AP1G2, NGFR, PLAA, SYK, MYBPC1, NR4A3, SNTN, RMI1, OSBPL1A, EIF3K
Column: pone.0200003.s006.txt--Unnamed_1733

Genes (19): DLGAP2, BCOR, DEFB115, TCAF1, PER3, SYNDIG1, CSDE1, ITGB1, SORBS1, IQGAP3, TGFBI, SMARCA2, FKBP14, SOX1, PIK3C3, ENPP2, RNF40, MLYCD, AK3
Column: pone.0200003.s006.txt--Unnamed_1734

Genes (17): UGT8, SLC39A10, MARCKS, PPP1CA, EBF3, OR2M3, MAML1, CYP2F1, FXYD2, CABYR, MAP4K1, ADORA2B, SMARCD3, H3C12, GET4, MYLK3, NCK1
Column: pone.0200003.s006.txt--Unnamed_1735

Genes (18): NDUFA2, PSMB8, PDE2A, S1PR1, GOLGA4, ACTN4, RAI14, STK36, TGFB3, PPP2R5B, CD5L, F2R, FHIT, CCR3, NLRP13, USP8, ACY1, LONP1
Column: pone.0200003.s006.txt--Unnamed_1736

Genes (17): ABRAXAS2, GMFG, NIPBL, LIPG, MIDEAS, RIPK1, MAP3K7, CMKLR2, TICAM1, HTT, NOP58, ATF4, RHEB, ARHGEF2, C4BPB, INPP4A, PPP2CB
Column: pone.0200003.s006.txt--Unnamed_1737

Genes (18): WDR45B, RPL23A, ACOT4, COPS8, SLFN11, TEFM, PRG3, APOA2, RGS8, SOX3, SLC44A4, RAB4A, IQGAP2, DDX11, CEP76, SNRPB, OR8B2, PLAUR
Column: pone.0200003.s006.txt--Unnamed_1738

Genes (16): DGKI, ABL1, GSK3A, EGFR, EIF2AK4, INMT, DBNL, FZD8, VLDLR, ASPG, FGA, OSM, EIF5AL1, CDH1, CYB5R1, ATP10A
Column: pone.0200003.s006.txt--Unnamed_1739

Genes (17): HAP1, PLK3, CAT, RAMP3, CSK, ZBTB17, NDUFB5, NOS2, RNASEH1, PRKAG2, GPRC5B, PSMB10, HYAL3, UBE2D1, C8G, MYD88, VAMP7
Column: pone.0200003.s006.txt--Unnamed_1740

Genes (17): ACVR2A, SIPA1L2, IFNA2, TATDN1, NDUFC2-KCTD14, NHS, CYP4F8, NRG1, GBP4, CEP290, KCNH1, COX7A2L, KDM5A, NCR3, STAB1, DCAF6, NLRP3
Column: pone.0200003.s006.txt--Unnamed_1741

Paper: PMC6049916 (part 143 of 145)
